Source: Rummagene, which extracts columns of genes from supplementary tables. Genes are given as human symbols even where the study used another organism, and not in the table's order.

Genes (130): A2ML1 ACTR3B ADAMDEC1 ADM AIF1L ALDH1A3 ART3 ASS1 BBOX1 BCL11A BIRC5 CALB2 CALML5 CBS CBX2 CCL8 CCNB2 CCNE1 CD163L1 CDC20 CDC45 CDCA5 CDCA7 CDH3 CDKN2A CEBPB CENPA CHI3L2 CLDN1 CPA4 CRABP1 CRYAB CSN3 CX3CL1 CXADR CXCL10 CXCL9 DEFB1 DSC2 ELF5 EXO1 FABP5 FABP7 FAM171A1 FOLR1 FOXC1 FOXM1 FZD9 GABBR2 GABRP GAL GLYATL2 GPT2 GSDMC GSTP1 GZMB HAPLN3 IMPA2 KCNG1 KIF1A KLK5 KLK6 KLK7 KRT16 KRT17 KRT23 KRT5 KRT6A KRT6B KRT81 LAD1 LAMP3 LCN2 LDHB LPIN1 LRP8 MALL MARCO MCM10 MELK MMP7 MPZL2 MSLN NCCRP1 NDRG1 NFIB NT5DC2 PDZK1IP1 PFKP PHGDH PI3 PKP1 PLAAT1 PLCG2 PPP1R14C PPP1R1B PROM1 PSAT1 RARRES1 RASD2 RCOR2 RDH10 RGMA ROPN1 ROPN1B RRAGD S100A8 S100A9 SCRG1 SERPINB5 SFRP1 SLC7A5 SLPI SOD2 SOX10 SOX11 SOX8 STAC2 SYNM TMEM158 TMSB15A TNFRSF21 TPX2 TRIP13 TRPV6 TTK TTYH1 UBE2C VGF VGLL1
Column: 41598_2026_36341_MOESM2_ESM.xlsx-STable_4-Unnamed_2

Genes (163): ABCC8 ACOT4 ACOX2 ADCY1 AFF3 AGR2 AGR3 AKR7A3 ANKRD30A ANXA9 AR ATOSA ATP7B AZGP1 BCL2 BTG2 CA12 CAMK2N1 CAPN13 CCDC74A CCNO CELSR2 CFB CFD CHAD CILP CIRBP CLIC6 CLSTN2 CMBL COL4A5 CPA3 CPB1 CRIP1 CXCL14 CXXC5 CYB5A CYP4F22 CYP4X1 CYP4Z1 DACH1 DEGS2 DNAJC12 DNALI1 DYNLRB2 ECI2 EEF1A2 ELAPOR1 ELOVL5 ERBB3 ESR1 EVA1B EVL FAM174B FAM234B FBP1 FGD3 FGFR3 FOS FOXA1 FSIP1 GALNT16 GAMT GATA3 GFRA1 GJA1 GP2 GREB1 GRP GRPR HBA2 HBB HCAR1 HMGCS2 HOXB2 HSPA2 IER3 IGFBP2 IGFBP4 INPP4B INPP5J KCTD6 KIF5C KLHDC9 LRG1 LRIG1 LRRC17 LRRC26 LYPD6 LYPD6B MAGED2 MAOA MAPT MLPH MSMB MUC1 MYB NAT1 NME3 NME5 NOSTRIN NTN4 OLFM1 PDZK1 PGR PIP PKIB PLA2G10 PLAT PPP1R3C PTPRT QDPR RAB17 RABEP1 RARA RASEF REEP6 RERG RETREG1 RHOB SCGB1D2 SCGB2A2 SCNN1A SCUBE2 SEC14L2 SERPINA11 SERPINA3 SERPINA5 SHISA2 SLC27A2 SLC39A6 SLC40A1 SLC7A2 SLC7A8 SPDEF STARD10 STC2 SUSD3 SYBU SYTL2 SYTL4 TAT TBC1D9 TCEAL1 TCEAL3 TCN1 TFF1 TFF3 TGFB3 THBS4 TJP3 TMEM26 TPSAB1 TSPAN1 TSPAN13 TUBA3D TUBA3E UGCG UGDH VAV3 WFS1 WNK4 XBP1
Column: 41598_2026_36341_MOESM2_ESM.xlsx-STable_5-Unnamed_2

Genes (27): AR CCNO CFD CILP CIRBP CYP4Z1 ECI2 ERBB3 FAM174B FGFR3 HBA2 HMGCS2 HOXB2 IER3 IGFBP2 INPP4B LRRC26 NTN4 RARA RASEF SEC14L2 SYTL2 TAT TCEAL3 TGFB3 TJP3 WFS1
Column: 41598_2026_36341_MOESM2_ESM.xlsx-STable_12-Unnamed_1

Paper: PMC12891483
